Paper: PMC9822106 (part 74 of 178)
Source: Rummagene, which extracts columns of genes from supplementary tables. Genes are given as human symbols even where the study used another organism, and not in the table's order.

Column: pcbi.1010761.s009.xlsx-Epi_GEMs-V1359
Genes (44): ATF7IP2, PHF12, B3GNT7, NFIB, PTCD3, MAP3K5, EFR3A, SNX29, CCPG1, ZNF354B, ABCB10, IFT38, ZNF48, RFFL, APOBEC3F, SLC24A1, LENG1, ZNF160, UGGT1, TP53INP1, TRIM25, IL11RA, TCTN3, ANXA3, METTL15, KIAA1958, ZSWIM9, C1GALT1, PDIK1L, BCAS3, HAS1, ATP10D, CYB5D2, RRAGB, ZNF33A, MMGT1, MNMIP1, VAMP1, TRAPPC5, STATH, TDRD3, EML2, CD34, ENGASE

Column: pcbi.1010761.s009.xlsx-Epi_GEMs-V1360
Genes (41): FNDC3A, SLC31A2, PDS5A, CYSLTR1, SCYL3, HIF1AN, USP51, FBXO34, CCND1, ORC4, CEP295, WDR26, SCLT1, MNT, BCL3, FLCN, KIF1B, HIPK2, STIM1, KANSL1, PAFAH2, ANKRD49, GPS2, RIPK3, GRAMD4, TMEM33, EXD3, FAM228B, TNFSF10, HMBOX1, INAFM1, ITGA4, CEP290, CXCL16, RAP2C, ARHGEF3, HPSE, TGFBI, FBLN2, TIGD1, TYK2

Column: pcbi.1010761.s009.xlsx-Epi_GEMs-V1361
Genes (42): CXCL6, LEPR, ASPHD2, FAM111A, GMCL1, SLC9A9, SLC25A45, ARHGAP12, CD70, LPAR5, VMAC, PSMA6, EBLN2, MXD1, ZNF554, FCRLB, NFATC1, FCHSD1, OTUD7A, SOAT1, AKAP17A, GAB2, ASB8, MPPE1, DNASE1L3, GRAMD4, SERINC5, KAT6B, KLF7, ARHGAP27, WDR73, OTUD1, LHPP, SLC7A11, CDKN1A, KBTBD7, RAB1B, PKN2, INPP5K, HELZ2, ZNF700, SORL1

Column: pcbi.1010761.s009.xlsx-Epi_GEMs-V1362
Genes (44): TOB1, IDNK, TMEM80, UGDH, H2AC8, UBE2V1, PCGF3, RP9, DUSP22, MIGA1, GOLGA8B, OPRM1, SP4, SPATA2L, RXRB, CENPC, ST3GAL5, TTF1, TMUB2, GAN, FCGR2A, CARNMT1, IL1RN, CDA, S100A4, TPRG1, TANGO6, BMP2K, SPRR1B, SOCS7, NAIP, FNDC1, IKBKE, EFNA1, TMEM120A, MYCL, VIRMA, PIGA, EID2B, SLCO2B1, PURB, LY9, NCOA4, USP4

Column: pcbi.1010761.s009.xlsx-Epi_GEMs-V1363
Genes (47): EXOC4, LIN37, AGTPBP1, USP49, KIFC2, SMG5, GGT5, MOB1B, ZNF410, CACNA2D3, PPP6R1, COL14A1, SLC20A1, PRR14, RAB8B, SGK1, NUFIP2, DAPP1, PXN, COL3A1, CCNYL1, ZNF142, PRRC2A, SNRK, WWP1, STRN4, BBS2, TSC1, CEP295, PHC2, ZNF227, PNPT1, RBM27, SGMS2, BMI1, C12orf76, H3C10, PI3, GASK1B, AHCYL2, TRAPPC11, ADPRH, PTPRS, INTS3, SLC17A5, CLSTN1, CDK17

Column: pcbi.1010761.s009.xlsx-Epi_GEMs-V1364
Genes (44): HCAR2, PTPN9, RPAP1, VWF, GMPR, AGTPBP1, ZNF7, KLK6, PHAF1, ERMP1, EIF5AL1, CREBBP, HPSE, ZNF48, PTP4A3, SAA2, H2AC20, GSAP, SLC39A9, HDC, PDIK1L, BLOC1S3, TM7SF2, CNOT6, CENATAC, SAMD10, TASOR2, RPUSD2, SLC33A1, METTL4, DCAKD, MAML2, RAD17, MED29, AP4S1, PGM2L1, SHTN1, ZFYVE27, CERT1, PPP1R14B, FEM1A, APAF1, ANKMY1, BANP

Column: pcbi.1010761.s009.xlsx-Epi_GEMs-V1365
Genes (44): SPIB, LAT2, ITCH, GAS7, WDR83, ATOSA, NECTIN2, PTGR3, MKNK1, STS, PLPPR2, KDM2B, SGMS1, HEPHL1, OSBPL11, A2ML1, ARMCX3, ARIH2, RBM14, PARP6, ZNF141, KCNK6, FOXJ2, MAPKAPK2, TNKS, SAP30, PAN3, NBPF11, MRI1, ITPRIP, TRIM33, ZBTB10, TSPAN4, EDEM3, ARHGAP24, CSRP2, CLIP4, SLC35A3, H2BC21, ANO6, PRR4, RASSF3, SUSD6, TCTA

Column: pcbi.1010761.s009.xlsx-Epi_GEMs-V1366
Genes (44): CES2, CCDC14, CAMTA2, H4C5, PATL2, MS4A2, GIMAP7, EEF1G, ZNF480, H4C8, TIAM1, ZC3H6, SLC8B1, S100A2, TMEM120B, FBXW11, PDP1, ECHDC2, RAD17, RNF216, TRAF5, DDIT3, UNC119, TRAPPC5, TRIM13, TVP23C, PLEKHG3, SENP7, ZNF557, ZNF264, ZBTB40, TMEM63A, PIAS2, SDC2, SSX2IP, HMOX1, MED15, AP3M1, SNX14, NFAT5, HOPX, VAV1, LAMP3, LRRC14

Column: pcbi.1010761.s009.xlsx-Epi_GEMs-V1367
Genes (43): SLCO2A1, MRPS31, SUPV3L1, FPR1, PRKACA, RNF169, PTPRJ, NRF1, NR3C1, MLXIP, USP9X, USP53, USP4, SAMD1, MIOS, SLC35E1, SDE2, ZNF566, YPEL2, BEX5, ITFG2, ARRDC4, ASB7, ZNF680, ZFP91, WDFY2, KCNJ2, KLF9, MSRB1, FBXO42, WDR89, PDGFA, ELP2, MAU2, ZBTB21, ZNF7, HDIP1, NPIPB5, ZFAND2A, ZNF398, ACOT7, CCDC180, RCBTB2

Column: pcbi.1010761.s009.xlsx-Epi_GEMs-V1368
Genes (45): TMEM181, LPCAT2, TBC1D14, ZBTB38, AP3S2, SRCAP, PRR14L, TM7SF2, MYLK, KHDC4, ZNF350, ZNF516, TLR1, BANP, TSPAN4, UBE2Q1, GPR82, ZNF2, DNASE1, MAP4K5, GTF2H2C, ZC3H4, CPPED1, UBA7, PRKAR2A, FOXJ2, RBM12B, ADNP, FEM1A, METTL22, KRT6C, INPP5F, FGD2, KDM3B, TNPO3, XRRA1, DDX60L, PPIF, NBPF14, NCOA1, HTT, PIAS3, ACLY, RRAGB, VPREB3

Column: pcbi.1010761.s009.xlsx-Epi_GEMs-V1369
Genes (42): KLHL20, FST, CD38, COL4A2, KRIT1, CHMP7, IL13RA2, SMARCC2, PDK1, SYNE3, SLFN12, ASTE1, XPNPEP3, PTPN9, MAP3K1, STAG1, IRAK2, UBLCP1, ZNG1B, SPARCL1, PIKFYVE, PDE4DIP, DCP2, ADGRE2, BCL11A, KRT23, TSC1, FAM13A, ACLY, H1-0, SCX, ZC3H7A, TCOF1, LFNG, GPR160, NPRL3, CHST2, MTMR9, TOX2, EHMT1, DHX30, TRIM25

Column: pcbi.1010761.s009.xlsx-Epi_GEMs-V1370
Genes (45): CAPN12, TBC1D24, SLC2A11, CNTRL, PURB, BPIFB1, ZNF677, FDCSP, BCOR, MED1, YY1AP1, AMMECR1, IFIT2, PPM1D, MAN2B2, MR1, DPP8, KCNK5, AKR1B10, NECTIN2, CCDC180, HTT, CNN3, ATOSB, ZNF280D, HK2, VTI1A, USP10, ZDHHC18, EXOSC6, CLDND2, ITPR1, RHCG, PTPRG, SPG11, PBRM1, ITPR2, IQCB1, C1R, FHIP2A, ZNF564, TUT7, TRMT6, ASNS, LRIG2

Column: pcbi.1010761.s009.xlsx-Epi_GEMs-V1371
Genes (44): VPS18, GPRC5A, NRDE2, PGM2L1, SMG6, CHCHD6, CSNK2A2, SUCO, IRAK2, MSC, SIPA1L1, KLK8, INKA2, EPG5, ZNF160, ING3, XRCC4, DMXL1, BRPF3, ZNF324, GAPT, PLK2, TUBB2A, KIAA0319L, PDIK1L, BEX4, HPGD, YTHDC2, CCL21, PLCXD1, HEATR1, MPV17L, NUDT16, FBXO33, ASTE1, SLC2A1, TAF1, COL6A2, PHF21A, COG5, GSK3B, EML2, INPP5A, CMIP

Column: pcbi.1010761.s009.xlsx-Epi_GEMs-V1372
Genes (47): ZFP90, WFDC1, POLR3E, TMEM191B, ATXN7L1, AREL1, FLOT2, GEM, LIMD1, TCF4, MBD2, MED14, MXD1, CAVIN3, STAMBPL1, SMAD1, SUMO4, PGBD4, TMEM62, JARID2, ME2, ZNF251, SETD1A, PAK1, ZNF552, MICA, MOAP1, FHIP2B, SOCS3, HHEX, KIF1B, HOXB2, LYN, CWF19L2, PHKB, PATJ, SPOP, RMND5A, CD226, ZNF786, MAPDA, FTL, FSAF1, DSC2, SFI1, USF1, NCF1

Column: pcbi.1010761.s009.xlsx-Epi_GEMs-V1373
Genes (47): CYSLTR1, XPO4, ZNF506, MED17, ORC4, SLFN12, YTHDF1, SH2D3A, S100A13, SETD4, ZNF708, RBBP5, PBXIP1, ZBTB38, GLCCI1, EHBP1L1, VPS52, ADNP2, ASNSD1, ZDHHC7, RCOR3, ZFPM1, PHACTR4, C1orf174, PPM1A, STX17, SCYL2, PELI3, TNFRSF18, POLR2J2, LYSMD3, UAP1, FCHSD1, AKT3, ACOX1, SHISAL2A, KIN, TNFRSF1B, DHFR2, ZNF606, TRIM73, DPF2, CBLL1, KBTBD3, MAGIX, LBH, PARP8

Column: pcbi.1010761.s009.xlsx-Epi_GEMs-V1374
Genes (45): NEK9, CREB3L2, LRRC2, GATAD1, FXYD1, EDEM1, CDK11A, VEZF1, TFCP2, HSPH1, RPS6KA4, SGMS2, COL17A1, ZNF142, USP18, PAGE2, ZNF267, JUNB, RASGRP3, WDFY3, AEBP2, CD83, OXSR1, ZNF548, STRN3, KPNA5, ZBTB37, SMAGP, ZNF432, XPA, CFL2, ACTG2, NUP214, PRKRIP1, NCOA4, FOXO3, NOTCH3, PPP1R14B, ZNF318, AVL9, B3GNT2, FOSB, RHBDF2, RABEP2, CSNK1G3

Column: pcbi.1010761.s009.xlsx-Epi_GEMs-V1375
Genes (42): AVL9, TOP2B, FAM76A, CFL2, MT1G, SC5D, TAOK1, PRKD3, GPR137B, MED14, CARS2, MYO5A, CEP126, HSD17B7, SKIC3, FCF1, MT1H, ABHD14A, RNF144B, RRAS2, MRPS31, MIS18BP1, SHC1, CARNMT1, DNAJB4, ZNF426, INPP4B, KLHL24, DHX40, BEX3, CCDC32, GXYLT1, PCYT1A, NFKB1, CPM, CEP170, KSR1, AP1AR, ZNRF1, ID4, WNT5A, LLGL2

Column: pcbi.1010761.s009.xlsx-Epi_GEMs-V1376
Genes (44): EPHA2, STRN3, TSPYL4, RAB29, LMBRD2, TMEM107, TRMT1, DENND5A, BANP, ALG6, CXCL17, MEPCE, B3GNT7, PLEKHN1, KLK11, SGF29, RIPK3, LYRM1, HOPX, ZNF790, NQO1, CEP350, MINDY2, CEP290, BBC3, GABBR1, AHR, DNAAF2, KIF13B, TMSB15B, REXO1, RALGAPA1, CAMK1, KLHL25, L3MBTL3, XRRA1, TBC1D15, MAGIX, MTSS1, BBIP1, MTRFR, RYBP, CREBBP, CHMP7

Column: pcbi.1010761.s009.xlsx-Epi_GEMs-V1377
Genes (44): PFKFB4, MMP25, DBF4, MYSM1, ACSL1, TCEANC, PTTG1, CTBP2, PMS1, SPP1, ZNF821, LRP2BP, SPON1, ATR, KPNA2, STK38, AGER, ACSS2, RANBP2, NEIL2, ZSWIM9, CTBS, RAB11FIP2, ANKRD37, UPP1, PIK3R1, THUMPD1, TBC1D9, SSBP3, STX11, PTGIR, ZNFX1, BCAS4, TFE3, MEX3C, UBN2, LSM14B, D2HGDH, ZSCAN26, PCDH9, PLEKHM1, SLC35E3, TOPORS, MIB1

Column: pcbi.1010761.s009.xlsx-Epi_GEMs-V1378
Genes (45): PGGHG, LYSMD3, MINDY2, LBH, ZNF844, CREB3L2, PHC2, CPNE8, SLFN12, SCAF8, KPNA6, ALOX5, MAFK, SPEN, TDP1, S1PR5, CUL3, MTHFR, ABCB7, ZBTB20, ZNF830, TNKS, SNX29, FLVCR1, MID1IP1, IVNS1ABP, KIAA1328, ZNF48, BAHD1, ZNF468, RERE, ABCD4, DPF2, CNPPD1, CNTRL, TTC21A, PLEKHG3, TENT4B, POFUT4, SEMA3A, CHRNB1, WDR27, MAP3K11, CRYZL1, GRHL1

Column: pcbi.1010761.s009.xlsx-Epi_GEMs-V1379
Genes (42): PLXNC1, ORAI2, GSR, SETX, TIGD1, METTL3, AMN1, MED16, ASB1, SLC51A, FLVCR1, OSBPL11, HINFP, SNTB2, IFFO1, NUP160, CXCL11, EREG, MGLL, LAMP3, ITGAX, C1orf174, SEC16A, ITCH, NFATC1, SMARCC2, TOR1AIP1, NBL1, ACSM3, ASCL2, KIAA1958, NIPBL, MAP3K3, ACYP2, ABCD1, PDPN, PRCD, STAM, SHPRH, DYRK2, MCF2L2, KBTBD8

Column: pcbi.1010761.s009.xlsx-Epi_GEMs-V1380
Genes (43): MAN2B1, RAB13, DENND1C, SCAPER, ARMC2, UNKL, KDM5C, LIX1L, TAB2, NAIP, RPGR, CIPC, MINDY1, IFITM1, CYB561D2, ADAM12, SYNGAP1, GOLGA8A, LENG8, ERGIC1, TENT2, GRK3, MOAP1, SLC7A6OS, STN1, ZNF160, C21orf91, TYROBP, DHFR2, SUPV3L1, FBRS, COG5, CASP2, PIGA, ZNF680, IKZF5, POLR2J2, GALNT7, PRAM1, RPRD2, YY1AP1, ZDHHC1, KLF2

Column: pcbi.1010761.s009.xlsx-Epi_GEMs-V1381
Genes (42): RAPGEF3, ATXN1, TBC1D19, PDE4D, LRRC14, ACTL8, WNT5A, SERPINH1, ARHGAP1, NAA16, IL4I1, ALPL, TUBGCP2, CEP350, SYMPK, RCN3, DENND6B, SF3A1, PTX3, MBD6, XCL1, HACD1, ZDHHC18, USP33, KLHDC4, DHX40, TFCP2, PCIF1, TNKS2, TXNDC16, UBXN11, LRRC8B, HPSE, NUP58, TASOR, DCAF5, SULT2B1, IP6K1, USP53, EMB, IL1R1, RLF

Column: pcbi.1010761.s009.xlsx-Epi_GEMs-V1382
Genes (45): CENPB, FEZ1, ZMAT3, IL11, KDM6B, HACD4, ATR, LRRC2, DICER1, SBF1, TMT1A, PAPOLG, PPP1R21, EXOC8, PPM1D, MDM2, PRIMPOL, PLCH2, RAB29, CBLL1, HERC4, G2E3, RBM10, TC2N, MAPDA, APOC1, SETDB2, RNPC3, IP6K1, MAP3K5, SCAMP4, PIK3R3, FBXO28, ZNRF1, DOP1B, TMCO6, MTMR9, TFEB, SYNPO2, MGRN1, ZNF76, HECTD4, ITPRIP, ZNFX1, FBXO3

Column: pcbi.1010761.s009.xlsx-Epi_GEMs-V1383
Genes (44): CEP128, OSBPL11, FHL3, PARP8, PDZD8, RPS6KA4, VAMP4, SH2D2A, ARID3A, NKAPD1, ICAM1, RAP1GAP2, TIGD1, WDFY3, SNTB2, SUPT6H, XKR8, CWC25, BAMBI, PIK3C3, ITGB6, CA2, SC5D, S1PR3, ECD, NEMP2, MSR1, RAF1, PDK1, EMSY, GABARAP, CORO7, DHRS9, FCHSD1, AGO2, TIPE1, ZNF292, ZNG1E, CBX7, NRGN, UBN2, SERPINB5, TENT5A, USP28

Column: pcbi.1010761.s009.xlsx-Epi_GEMs-V1384
Genes (47): DBT, SQLE, PGPEP1, RAD9A, ADHFE1, DIAPH2, GPR183, TIMP2, SIPA1L1, DFFB, ZFAND2A, DNMT3A, INTS6L, SLF2, FOXJ3, PRMT7, GTPBP2, WDR11, GOLGA4, DENND4A, PLEKHG2, GPR155, SMKR1, KLK10, DOP1A, NADK, TRMT10C, DNASE1, EEF1G, PRKAG2, KIF21B, SHTN1, ZNF7, SGIP1, ATG16L1, MFAP2, PSTPIP2, CPM, PARP10, RELT, QSOX1, GALNT11, CHD8, GALT, AGO2, MMGT1, RELCH

Column: pcbi.1010761.s009.xlsx-Epi_GEMs-V1385
Genes (47): SSX2IP, CERK, USP9Y, GPC3, DDIT3, TTYH3, RSAD2, ZNF510, SERPINB8, ABHD17A, SP3, PARD6A, MAP1B, ZNF143, ATXN2L, SBF2, MTMR6, BCL3, CYP1B1, EPM2AIP1, KAT6B, TTLL4, ACTB, COXFA4L3, GK5, KCNJ2, THBS2, ZNF316, SPNS2, TMEM167B, DCUN1D1, PMP22, RNF4, XPC, IL1R1, LPCAT4, AKR1C2, INPP5B, CXCL13, ZNF280C, CAPS, KIAA1143, EPB41, GNA15, CCDC136, TBXAS1, FOXK2

Column: pcbi.1010761.s009.xlsx-Epi_GEMs-V1386
Genes (47): CCNG2, NEIL1, MDM4, APBB3, BCAS3, PCLAF, RELCH, GMEB1, PITPNC1, HIGD1B, AP3M2, UFL1, NFKBID, PASK, CCDC18, UXS1, LTO1, CDS2, B3GALT4, PATL1, RAB5B, ATP5MGL, AFTPH, HPS3, PDE12, ZNF793, DHX30, FAM174B, HTT, ANKS3, COL1A1, MAFK, FAR1, PIK3AP1, SYT15, ZNF224, CENPW, HERC2, WDR54, KSR1, ZYG11B, ZNF778, RDH10, RPTOR, SH3TC1, XPA, EFEMP1

Column: pcbi.1010761.s009.xlsx-Epi_GEMs-V1387
Genes (46): LGALS9B, ERAP1, ZNG1B, EPHX2, LRRC28, PPIC, QRSL1, RORA, SFSWAP, SYNE1, CWC22, SAMD3, ZNF383, CDC20, LYNX1, MPZL3, SH3BGRL2, LIPH, CD163, MAML2, RAB27A, STARD3, RBM45, CBX7, TBKBP1, ZNF684, PLEKHN1, TSHZ3, METTL17, KDM4B, MLLT10, GAK, IFIT5, SHROOM1, ZNF91, GNG2, SLMAP, KDM3B, RBM15, HEY1, TRAPPC9, IRF9, SPTY2D1, IRF2BPL, FBXW8, ATG16L1

Column: pcbi.1010761.s009.xlsx-Epi_GEMs-V1388
Genes (44): CCDC32, POGLUT1, LSM14B, WDR44, KCTD18, MED23, LOXL1, IKZF2, AGAP4, TP53I11, POC1B, MCM5, PPIF, IQSEC1, GABPA, CD248, GOLGA7B, WWP1, KCNK6, RAB2B, AHCYL2, SCAF4, ZNF865, DENND2C, ZC3H8, IL18R1, COL5A1, SH2B3, EPHX2, AGPAT3, NR1D2, ADAM28, SUPV3L1, ZBTB7B, RBM12, UNC119, TDRD7, PNPLA8, SNAI1, WNT5A, DPEP2, ZNF317, CEP162, ADRB2

Column: pcbi.1010761.s009.xlsx-Epi_GEMs-V1389
Genes (43): FAM24B, CCDC136, SAMD9L, ENDOV, TESC, MPP7, PLXDC1, SPSB2, KIAA1328, SUN1, LARP4B, RTP4, LGALS7, PRMT7, POLRMT, SCRN2, PAGE2, A2ML1, JHY, DCP1A, MMGT1, GMEB1, SACM1L, HIP1R, HAUS2, ZNF224, MAST4, STRN4, CSNK2A2, PNPLA6, WDR59, MIDN, ZNF692, SOX2, KIF21A, ZNF397, SH2D3C, ACSS1, PDPK1, FCGBP, ALPK1, PHF21A, XIAP

Column: pcbi.1010761.s009.xlsx-Epi_GEMs-V1390
Genes (47): RDH5, CLDN1, SLC27A3, FBXW11, SAA1, PLBD1, RBMXL1, ZNF700, TRAPPC5, TBKBP1, FAM13B, SEC23IP, CNOT11, ZNF747, ZNF267, SLC16A10, HNRNPUL2, SH2B2, MANBA, ZDHHC2, TCP11L2, SH2B1, SETD4, EGFL6, GDF15, PLXND1, CHI3L2, GRB10, MED14, SPG11, ZNF549, RNF170, STAM2, MTERF2, FUT8, HYCC2, ISLR, CLEC16A, ZNF280D, METTL18, GPR146, TUBGCP4, ARID2, STX11, CAMK2D, MTMR9, KBTBD2

Column: pcbi.1010761.s009.xlsx-Epi_GEMs-V1391
Genes (48): ZNF780B, DCAF8, FBXO9, NAGA, ERGIC1, SMG6, ARMCX3, LIPE, RCOR3, ZBTB34, CAPN7, MAVS, KLHL36, NPIPB4, METAP1D, CHRNB1, CUTC, SYNE2, RRN3, RFNG, DYNC1LI2, DNAJB4, H2BC21, MOSPD2, CCL18, RBM43, NAPB, SLC12A6, TRIM13, LRRC58, ASNSD1, FLOT2, ZNF524, KDM7A, NKAPD1, COL4A1, MKLN1, BTBD9, IRAK1, CCSAP, BMF, ATXN7, PM20D2, CNNM3, PHF8, CHUK, FDXACB1, SENP7

Column: pcbi.1010761.s009.xlsx-Epi_GEMs-V1392
Genes (47): USP12, CEP170, PARP6, NFYA, BTAF1, SMG5, SMURF2, BCL9L, PTPN9, RDH11, SUPT6H, ZFYVE16, QRICH1, IKZF5, NCBP3, GADD45B, DHRS9, GALNT1, USP19, THAP6, TMEM267, RETREG3, CEP192, IKZF3, ADNP2, EVI5, SENP7, ATXN7, SNCG, TRAT1, ZNF675, GZMA, S100A6, ASB2, MGST2, RFESD, TENT4B, NPEPPS, TGFBRAP1, CSKMT, CALCRL, RNF111, TMEM91, TTL, SLC25A38, ACTB, LYST

Column: pcbi.1010761.s009.xlsx-Epi_GEMs-V1393
Genes (48): NID1, LHPP, CSF3, SMIM8, CABLES2, RSAD2, HBA2, ZNF799, WDR48, ABCC1, BCL2L11, EPM2AIP1, TBCD, SLC17A5, LAPTM4A, APC, FOXJ3, VAMP4, C5orf63, ABCG1, NBAS, SHPRH, ABCA2, ADM5, RALGAPB, AGR2, STAM, HNRNPUL2, SYS1, SLC30A7, PRMT2IP, CUL3, MYEF2, IL7R, BACE2, GPR132, ATP10D, TVP23C, CDH13, ANKRD49, CUL5, MTMR9, TANGO6, CFAP410, SRGAP2B, ST3GAL2, TBC1D4, ULK3

Column: pcbi.1010761.s009.xlsx-Epi_GEMs-V1394
Genes (44): DCAF15, TRABD2A, GTPBP2, DCP2, AQR, NEK7, ARHGAP11B, AP1G1, NADK, PEX39, KCTD20, CEP350, CCDC91, RPTOR, PKIG, IGF2, PLA2G2A, FLVCR2, CFB, CALCOCO1, SIRAL2, ASCL2, SLC12A6, PDE7A, TCF7L2, PARP10, ROBO4, HELZ, XRCC4, OTUD1, METAP1D, MLLT3, SGMS1, ZNF395, FBF1, EGLN1, ACSL4, POC1B, HBEGF, TRIM21, CAPN12, ASCC3, TMEM80, MTFP1

Column: pcbi.1010761.s009.xlsx-Epi_GEMs-V1395
Genes (43): EAF1, UBLCP1, FAM169A, STK36, TRAPPC2, RUBCN, ZNF780A, SUN1, BMPR2, ABCD4, CCDC88B, PTCD3, ZNF227, MSL2, PRKACA, PDS5B, SCYL3, ZNHIT6, TDRD3, SYCE1L, PROSER3, AGGF1, ZBTB48, VPS52, SETBP1, CCDC32, KDM4C, KYAT1, TAPT1, RNF216, TMEM161B, SEC16A, ARL17A, CCDC91, ATXN2L, NAA16, ZNF862, SLC39A9, SNX20, MYADM, ABHD3, HBEGF, KCNMB3

Column: pcbi.1010761.s009.xlsx-Epi_GEMs-V1396
Genes (47): SBF1, JARID2, ARHGEF7, C1QB, SECISBP2L, C2CD2L, BMPR2, ZNF500, ZDHHC20, SLC7A7, POGLUT1, CPEB3, TRAPPC8, SENP6, ZNF407, CAPN7, RSKR, MBD6, NEDD9, STRADB, WDR54, LYRM1, ZNF484, ASRGL1, PPP1R15B, NCKAP5L, ARHGEF9, VTI1A, PPP1R35, NVL, ADAT1, ABHD15, DISC1, MMP3, GPR160, RNF169, FAM76B, VPS33B, FSCN1, METTL16, GPAT4, IFI44, AUTS2, RC3H2, TMPRSS11E, FBXL5, KBTBD2

Column: pcbi.1010761.s009.xlsx-Epi_GEMs-V1397
Genes (45): ACSM3, CCSAP, FHL1, MRPS24, ZDHHC21, FAM76B, ZNF18, CES2, TCTA, KIAA0930, EHBP1L1, GTF2H2, MED29, LHPP, RFESD, GTF2H2C, RXRA, ZHX3, ZNF281, RAB27B, DENND1B, GGA2, ENTPD4, LHFPL6, KIN, ADAT1, ZBED6, ZNF274, ZNF592, PDE12, HAUS3, KIAA1143, RCBTB1, HDAC10, KYAT1, EPHA4, TAS2R14, WASHC1, ATMIN, TLE4, UNKL, TLE3, FUOM, UGGT1, KCTD13

Column: pcbi.1010761.s009.xlsx-Epi_GEMs-V1398
Genes (46): ANO9, FBLN5, PCNX4, U2AF1, PPP6R2, TRAPPC2, TCF7, SYTL3, TP53INP1, SPINT1, ZNF277, CCL5, UBE2V1, DIRAS3, TBPL1, NISCH, RCOR1, HVCN1, RBM47, TNFSF4, SIMC1, LYRM9, RCN3, HK2, ABHD2, FCMR, CD200R1, PEX39, DDX60L, CRKL, NSUN3, DZIP3, HECTD4, UACA, NQO1, TUT1, ZNF699, UCHL1, HDIP1, MYO7A, UFL1, KLRD1, TIA1, EXOC6, PABPC3, ATF5

Column: pcbi.1010761.s009.xlsx-Epi_GEMs-V1399
Genes (42): DGCR8, TNKS, DIDO1, SP140L, RNF19B, OSTM1, ZNF281, MMP7, CRY1, SMKR1, PPM1K, HELZ, PPM1L, RBBP5, UBN2, USP33, ATG13, C18orf32, NCOA2, TNRC18, ZNF28, ST3GAL1, TMEM260, KLF5, NAF1, C3orf38, VTI1A, AEBP1, CCDC32, GLMN, GNB5, KYAT1, SLC8B1, MCAM, RAB21, FAM111A, ELF4, PPP2R5E, FPR3, MBOAT7, WDR26, TXNDC11

Column: pcbi.1010761.s009.xlsx-Epi_GEMs-V1400
Genes (49): SELENOO, KCTD20, HPS4, KLHL15, OTUD7B, MVB12B, OTULIN, LRRC8B, TRAPPC11, TBC1D5, STK11, ARHGEF3, PIK3R3, EML4, MUCL1, H2BC15, CARS2, MED13L, CYYR1, VPS54, ESCO1, CREM, NFATC2IP, GCNT2, IVNS1ABP, STAT5B, CEP120, LIPT2, SNRK, BLTP2, SLC35A3, LTB, ABHD2, S1PR1, STAG3, ABR, BTAF1, MIGA2, TMEM154, NRP1, USP49, PARP16, PPM1N, ZNF654, FUOM, CAVIN1, DIP2A, AMT, RPGR

Column: pcbi.1010761.s009.xlsx-Epi_GEMs-V1401
Genes (46): PIK3R3, SLC40A1, DCLRE1C, EPS15L1, GADD45B, WHAMM, N4BP2, CXXC5, IGSF8, NPTN, CDK17, TXNDC11, EFR3A, GATAD1, ERRFI1, ZNF526, PRKCA, ZNF181, WWP1, DHX58, INTS15, ZMYND8, SOCS7, ZNF875, MAPKAPK2, FICD, ANKRD36, CLOCK, RNPC3, SMCO4, SRGAP2B, GLMN, HSP90AA1, RMND5A, FAABTP, CABIN1, B4GALT1, DGCR2, P4HTM, AREL1, MATK, NINL, ZNF292, LRP2BP, ATG16L1, DUSP22

Column: pcbi.1010761.s009.xlsx-Epi_GEMs-V1402
Genes (43): STAU2, THRA, PEX1, MANBA, C1orf56, FGD4, ZNF83, BPGM, CSNK1G3, ZNF780A, SORBS2, TXNDC11, ARNT, DMXL1, NUP153, SUGP2, GMFB, PITPNC1, STK24, TSLIG3B, MICAL3, PIK3C3, LHPP, PBX3, ANAPC1, NPRL2, CYB5R5, ZNF761, ENO2, MTERF2, GBP5, SRGAP2C, SERAC1, TUBB6, ZNF836, ZC3H8, ARIH1, BROX, SRF, BCL2A1, ZMIZ1, FBXL3, ADHFE1

Column: pcbi.1010761.s009.xlsx-Epi_GEMs-V1403
Genes (43): LUM, TIFA, INSR, ARSA, TMEM131L, BAHD1, CMTM8, HMG20A, CRLF3, URGCP, DUSP2, PROSER3, ITPR2, ABHD18, MYCT1, LRRC8B, CAPN12, ELMOD3, SYNPO, PHLDA2, NT5C3A, PPP1R3F, DZIP3, R3HCC1L, CENPC, CTCF, MAPKAPK2, CHST15, ALPK1, SLC18B1, PDPR, FDXACB1, ALG12, RIPK3, RNF113A, MMP9, RFXAP, APOBEC3F, OAS1, ARMC8, AUTS2, DYNC1LI2, EPM2AIP1

Column: pcbi.1010761.s009.xlsx-Epi_GEMs-V1404
Genes (42): SSBP3, KLF7, TTC39B, KSR1, SKIC3, IKBKE, BRD10, SCAMP1, CLN3, PPP3CB, SUSD6, GUCY1A1, ZSCAN12, RHOQ, ICE2, RCOR1, ZNF707, TLR6, KLHL18, MAN2A2, KBTBD11, RETREG3, AKAP12, EED, EIF5A2, CUL4A, CNOT4, ZNF136, SPSB2, MKNK1, CNBD2, UPF3B, GAPVD1, ARK2C, BACH1, INSR, SEC23IP, PAK1, RAB1B, CDC14A, CA9, TRAK2

Column: pcbi.1010761.s009.xlsx-Epi_GEMs-V1405
Genes (47): DST, PNPLA6, ABHD15, RNF44, ARHGAP1, PECR, ZDHHC2, ZNF654, ZC3H10, TRMT2B, DGKH, WASHC2C, TNNC2, TRAF3, RAB29, ZNF280D, PLEKHG2, ETV3, COL13A1, PRKAG2, KMT5C, ZFP62, CEP295, ZNF529, NID1, NUP214, POLR2M, BCAS3, KIF13B, LIPT1, CCNA2, GLCCI1, MGLL, UBXN2A, INHBA, IRF2BP2, SEC16A, SERPINB2, CDK5RAP1, PYROXD1, NAA30, SPAST, CASP2, SFXN3, NFKBID, PRSS22, MCM5

Column: pcbi.1010761.s009.xlsx-Epi_GEMs-V1406
Genes (49): NBPF11, SLC25A44, SUN1, TDRD3, SMURF2, RNF111, ITGAX, GTPBP2, KRI1, ZNF263, KLHDC1, CCDC126, SELENOO, FBXO3, PDE12, DCP1A, PRKACA, DUSP14, ZNFX1, ZNF687, H2AC20, SMAD1, DYRK1B, SLC2A13, ZNF626, PRR14, BKGD, ACOT7, BOLA2B, DNMT3A, PURA, TMEM168, C1orf162, TRIM13, RELT, ATP5MGL, FANCB, FBXL5, TBK1, ADPRM, FGFBP1, CHD3, STX11, ENG, IFIT1, PTP4A3, POLR1F, RREB1, SIRAL2

Column: pcbi.1010761.s009.xlsx-Epi_GEMs-V1407
Genes (43): CCDC50, ABCA7, IRF9, MAP9, PLAU, UNK, MAPKAPK2, HARBI1, AP2B1, RUBCN, ERAP1, YY1AP1, DPF2, FAABTP, GSTA1, NISCH, BBC3, NSUN6, DTNBP1, NECAP1, ING3, CAPN12, ZNF600, CLASP2, CPEB2, RANGRF, XPO4, MINDY2, CPSF2, TBC1D31, UBA1, SYNPO, EDEM1, ANKRD13A, NCF4, SNX13, SF3B3, KLHDC10, NSF, BCO2, CUTC, FANCA, MAP1LC3A

Column: pcbi.1010761.s009.xlsx-Epi_GEMs-V1408
Genes (45): TPPP3, ZDHHC17, TSGA10, NIN, ZNF287, UBE2S, DYNC2I1, ARB2A, VPS13B, PNPT1, ZNF181, EPHA1, ICOSLG, ARHGAP24, CRIM1, ZNF316, SLC9A8, HSD17B7, CSKMT, TDRD3, NBPF12, ZBTB43, RHPN1, TBCD, ATM, ARIH1, ARRDC4, PCID2, SDE2, ABHD2, SMAD7, ZNF641, PCNX1, CDK13, SH2D3A, ADCY4, FCHSD1, ZNF865, FLOT2, ZCCHC8, SLC4A7, ZCCHC3, CCDC30, P4HA2, YBEY

Column: pcbi.1010761.s009.xlsx-Epi_GEMs-V1409
Genes (46): TP53I11, LMTK3, SCO2, GCC1, CWC22, ISG20L2, SMG6, CCNY, TAF13, DHX38, LMBRD2, RNASEL, MDM2, UQCC5, LYPD2, YTHDC2, DGKH, AGMAT, ZCCHC2, ETV7, OGT, FBXO46, AGA, ARHGEF15, GATAD2B, ZNF277, MACIR, ATR, CCDC9, FOXK1, CCDC3, PROCA1, NR2F2, N4BP1, SLMAP, NIN, ITGA2, S100A8, ANKRD28, NGDN, SNCA, FNIP2, FEM1B, SERPINE1, NLRC5, CDK6

Column: pcbi.1010761.s009.xlsx-Epi_GEMs-V1410
Genes (48): TWIST2, TAF3, CYP27A1, R3HDM1, WDR83, ADAP1, MAST3, GPX2, TRAPPC8, PHF2, USP9X, SAMTOR, PRIMPOL, SMARCD3, CITED2, C1QA, APAF1, RNF44, SLC9A8, RECK, LRRC75A, PRR5, FZD3, TRMT6, OSM, KIF5C, SKIC2, MDM2, XIAP, DHX8, VILL, BLTP2, BANK1, P4HA2, DDX60, LTB, DPYD, CEP78, HSP90AA1, PHC2, ABCD4, METTL3, LMO7, NKD2, ARK2C, CDK17, ARID4A, NGLY1

Column: pcbi.1010761.s009.xlsx-Epi_GEMs-V1411
Genes (48): SLC27A3, PAPOLG, FBXO42, DCTN4, ABRAXAS1, MED1, B3GAT2, TRIM58, SEC24D, RNF168, MED23, H1-4, ARFGEF1, KIAA0040, SOS1, TENT5C, ACOX1, ZMYND8, RALGPS2, CXCL16, USF1, ABHD13, CCSAP, CCL3L3, UBE2W, ALDH3A1, MLXIP, METTL18, EPHA1, DAB2, ARMC8, ZNF800, STX17, IKBKE, USP12, GFOD1, NUP160, CCDC142, GOLGB1, FURIN, ZNF689, ACSL6, EP300, NIPAL3, RINL, RAD9A, SGK3, ZDHHC1

Column: pcbi.1010761.s009.xlsx-Epi_GEMs-V1412
Genes (46): EME2, IGFBP4, ECD, PPP1R3D, PIKFYVE, TMEM167B, S100A2, PHLDB3, SLC15A4, EML4, CARNMT1, GPR137B, SGPP1, THAP6, LAMA4, ADAMTS1, TMEM127, TBC1D25, MITF, ZNF800, METTL15, ZNF790, IL7R, OTUD5, SULT1B1, SLC38A10, HNMT, MCTP1, ZNF12, ALDH3B1, KDM2B, H1-4, MTMR4, ITFG1, HIP1R, MTM1, RGS2, GAB1, CEP85L, ZNF747, SRCAP, NHERF2, DNAJC10, RAB29, NIBAN1, SFT2D2

Column: pcbi.1010761.s009.xlsx-Epi_GEMs-V1413
Genes (47): C1R, DSE, TGFB3, CDK11B, PPP1R15B, NGDN, KLHDC7B, PITPNM2, SEMA4F, MFSD11, PIP5K1B, TULP4, CPNE2, ARK2N, AGO4, TRUB1, PPP1R3E, ANKAR, NLRP12, ANO6, RAB2B, TASOR2, HEMK1, ZRSR2, ZBTB25, VAV3, DLG4, TFPI2, BMF, NSF, LOXL2, SLC4A7, HERC2, AKAP5, SMCHD1, LEMD3, DAPL1, NHLRC4, GMEB1, CPT1A, KRABD5, PHC2, DGKH, ZNF83, PNP, SLC18B1, NRP2

Column: pcbi.1010761.s009.xlsx-Epi_GEMs-V1414
Genes (43): TMEM106B, TOB2, RCHY1, DNAJC10, SETD4, RGS14, N4BP1, BLTP3B, PTCH2, MYC, NAPEPLD, EFR3A, FNDC3A, ATG2B, PAQR8, DYRK1A, MED26, ENO2, PCSK5, BOLA2B, PRR5L, LIG4, TNNT1, HNMT, TOR1AIP1, ARMCX3, R3HDM1, PAPOLG, TAF1C, POFUT2, NFAT5, CNPPD1, BLOC1S6, PRR14L, FNIP2, QTMAN, ZXDA, TRAF5, NBPF20, UBR1, MTO1, CAVIN1, CIITA

Column: pcbi.1010761.s009.xlsx-Epi_GEMs-V1415
Genes (43): ATG2A, SGK3, SCT, MTHFR, MAP2K4, RHOQ, DHX30, ACLY, PIGN, SPIN4, SUN1, NSUN6, ADAP2, ABR, RHEX, DPYSL2, CDK11A, ACSS2, DNMT3A, CMIP, AEBP1, DCLRE1C, ZKSCAN1, LATS1, TINAGL1, TRIM5, URGCP, SMAD5, YY1AP1, P2RX5, LPAR2, TAOK2, POGZ, RBM43, SUPT20H, NGDN, PTCH1, TCTA, VPS52, ZNF280D, ZNF548, MESP1, NCKAP5L

Column: pcbi.1010761.s009.xlsx-Epi_GEMs-V1416
Genes (46): GTPBP1, SELE, FABP5, ITPRIP, TCAP, ZNF75A, WDR59, SULT2B1, DUSP10, MED26, ZFYVE26, IQSEC1, CARNMT1, FANCB, VPS9D1, NUDT19, RYBP, PIDD1, FYCO1, CNOT4, RFWD3, GOLM2, RAB2B, PTPRE, IL6ST, ZBED5, KMT5C, COG1, CHST15, BAZ2B, ZNF142, CLEC7A, LCOR, STRIP1, POLR1F, BBS9, INSIG1, MAP4K4, RNF38, KDM6B, GPR160, LY6G5C, H1-3, EDEM1, ADTRP, GHRL

Column: pcbi.1010761.s009.xlsx-Epi_GEMs-V1417
Genes (41): ARL8A, ZBTB48, ERO1B, MCM9, CLU, EML4, RUBCN, TUG1, UBASH3B, TNFAIP2, ESF1, ASCC3, SMPDL3A, SPAST, CABLES2, OXSR1, ZNF91, GALK2, IL33, PIK3CB, SFSWAP, FOXJ3, ACAA2, VAV3, ALDH1A1, AMMECR1, C11orf71, UHRF2, PDE4A, KIAA1143, LAMP3, PODXL, CDKN2D, XRN1, ZNF487, HOPX, KCNN4, KCNQ1, VCAM1, SKIC3, SNIP1

Column: pcbi.1010761.s009.xlsx-Epi_GEMs-V1418
Genes (45): R3HDM1, UGGT1, NAP1L5, CNOT6, TMEM45A, TATDN2, MTHFSD, STAG1, MT1E, MTMR6, RFESD, KLF11, KIZ, CENPC, PCMTD2, MYEF2, CNNM2, HMGB2, RNASE7, FAM8A1, SUPT20H, KLHL24, CCL7, RCBTB1, KIFC2, MGA, CUL4A, MYSM1, ZNF277, QRICH1, ZNF182, MIIP, CCDC88B, VPREB3, CYTH3, MKLN1, CENPW, POLD4, RAB29, FNDC3A, TDRD9, JADE2, XAB2, GCC1, DUSP10

Column: pcbi.1010761.s009.xlsx-Epi_GEMs-V1419
Genes (46): DMXL1, DOCK10, MLH3, ATXN1, RUBCN, DST, TNRC18, IQSEC1, HIPK3, NIPBL, ACSS2, MAP3K8, CALHM2, RFWD3, ACKR4, INPP5F, ZNF615, ZNF738, INAFM2, VPS13B, IQCB1, TNFRSF10A, YPEL2, PUS7L, SMARCA2, EP300, POM121C, INSIG1, ITGAM, OSTM1, SMNDC1, TOM1, PABIR2, ANKRD44, HPS4, CEP135, PBX2, FAR1, KDM5C, ZNF420, USP22, MMP7, XPC, RABGEF1, SAMD9L, SPON2

Column: pcbi.1010761.s009.xlsx-Epi_GEMs-V1420
Genes (44): SLC60A2, CCP110, CCSAP, NT5C3A, ZNF638, HCAR2, DXO, RABL2B, TNKS2, GNAQ, ZNF562, ATP11A, VPS8, ULK1, RNF216, LGR6, SDR16C5, JAK3, NINJ2, DCP1A, MX2, CCDC50, APMAP, GSR, VILL, BLOC1S6, TTC33, RABGAP1, IRF9, LAMP3, ZNF84, TCF7L2, CAPN3, PEX26, FABP5, UVRAG, CENPT, ZNF879, MIEF1, THAP5, PRDM15, PHTF1, ITFG1, CMTR2

Column: pcbi.1010761.s009.xlsx-Epi_GEMs-V1421
Genes (46): NKG7, SACM1L, NFATC2, PIAS3, C2orf69, ZNF273, TRIM11, HSPBAP1, RDH13, CUX1, ZNF559, EVI5, SPAG9, RNASE1, RAD51D, C1orf54, PLEKHG2, SSH1, UFL1, ZNF600, PPFIBP1, DMAC2L, NR2C1, METTL3, VPS33B, CLK4, ABCC10, CENPB, PRKAG2, MCPH1, MIA2, SPSB2, ZBTB25, SPATA33, TMED5, RAPGEF3, NHSL2, RARA, PELI1, ANKRD36, PPIC, SLC71A2, PLEK, FAM167B, TNFAIP2, OLFM2

Column: pcbi.1010761.s009.xlsx-Epi_GEMs-V1422
Genes (45): ZNF879, ETV2, ZSWIM4, RIMKLB, PLEKHN1, SOS1, SIN3B, C2orf68, TMEM245, CHUK, PLPPR2, STRN4, BBS2, SPATA33, WDFY1, DMXL1, NR1D2, N4BP3, IER2, DGKD, NOL12, USP12, BANK1, APOC1, KLHDC4, SERAC1, DEPP1, RBM33, RASD1, TRMT6, SETD5, LPAR6, DENND5A, INPP5K, KIAA1143, NACC2, COG3, CISH, SETX, CRIM1, SLFN13, ZBTB48, PHKG2, UBR4, PHC2

Column: pcbi.1010761.s009.xlsx-Epi_GEMs-V1423
Genes (41): SP140L, GOLGB1, UBE4B, FASTKD5, NBPF9, AGFG1, SH2B3, MMP14, TNIK, TP53I11, LTN1, HDDC3, SLC27A3, PHF3, INPP4A, ZNF589, CGRRF1, PTPRS, ERN1, LY6K, ERMAP, FDXACB1, SERPINB9, DAGLB, FCHSD2, FRMD3, ZNF480, ZBTB24, ATP11A, DDX39B, EAF2, RBKS, INTS1, KLK6, CPT1A, PIBF1, RAB3GAP2, WASHC2C, TRIQK, UBE4A, ZNF701

Column: pcbi.1010761.s009.xlsx-Epi_GEMs-V1424
Genes (44): ZNF200, RNF43, PLEKHN1, SNX18, POGLUT1, PAN3, STXBP3, CDK10, PURA, KAT8, ZRANB1, CLEC16A, B3GAT2, TMEM120B, ZFYVE27, ZNF546, RELL2, ZNF33A, UBE2S, RAB29, SAMD8, H2AC8, AQP1, HMOX1, SYNE3, KDM1B, TOR1AIP2, CASP10, ST6GALNAC6, CBX4, ZNF787, WDR73, LTF, NEK4, TAF3, SPAST, POLR2M, KMT2D, RAB1B, CAMK4, LETM2, ING3, UBR5, RIGI

Column: pcbi.1010761.s009.xlsx-Epi_GEMs-V1425
Genes (47): NR2C2, AP1S3, SCAPER, CEP295, CHORDC1, LTN1, WDR48, DOCK9, PHF12, MAD2L1, TMEM86B, OSGEPL1, LARP4B, NCK2, ETFDH, KYAT1, MED29, PLAGL2, ACSL1, KRT4, SIMC1, OVOL1, NTRK1, GPR82, LCN2, MYSM1, OSBPL7, CHMP7, KIF21A, INTS1, ZNF692, MBOAT7, RASA3, KLHL2, NFKB1, GNB4, GCSAM, TRAF6, SLC9A8, ATE1, TRIM58, PLXNA3, STRN4, PRKCD, ADAMTS6, TLE4, ZNF431

Column: pcbi.1010761.s009.xlsx-Epi_GEMs-V1426
Genes (45): ZNRF2, PLCB1, TDRD9, ALDOC, PIF1, MUC1, C6orf132, C6orf136, USP4, INAFM1, CBFA2T2, PPIL2, MCM3, SNX29, PDLIM5, NR4A2, METTL4, ARHGAP29, TRIM39, SFR1, ADM5, RNASEL, SYNJ2BP, RNF146, ZNF626, VMAC, TNRC18, MSI2, CGAS, GLYR1, MIIP, KDM6B, CCNB2, PGAP1, PLCG2, B4GALT5, STXBP6, ATXN7, FZD3, TNFRSF10A, HIPK1, PPFIBP1, NOP9, PABPC1L, DTX3L

Column: pcbi.1010761.s009.xlsx-Epi_GEMs-V1427
Genes (49): PID1, ARIH2, AKR1C1, PLEKHA2, TRIM11, ARID3B, BBS9, RBL1, APOBEC3D, EID2B, GPALPP1, PATJ, DDX39B, SCAF8, CD200, SNX29, HK2, ATXN1, MTG1, TMEM116, SPIB, STEAP2, PDE6B, LMCD1, ASNS, CAMKK2, METTL4, UACA, SPAG9, SAMD9L, PTPRB, PCYT2, ANKRD49, STAT2, ZSWIM6, STRN4, ARHGEF26, SMOC2, PTPRS, ELP2, ADCK1, FBXO3, ZNF264, IGFL2, MAPDA, USP47, TCTA, DENND11, MBTPS1

Column: pcbi.1010761.s009.xlsx-Epi_GEMs-V1428
Genes (45): ETV7, SMG6, FHL3, EPS15L1, ZSCAN16, AKTIP, PHKB, RNGTT, GTF2IRD2, RC3H2, VAMP4, RAB27B, LYST, RALGPS2, PSEN1, WDR44, ZNF480, RASSF3, LAMB2, ZFP82, NLK, RASA1, RAMP1, CRCP, LIPE, PRKCH, BGN, TCP11L2, AKAP11, ZNF766, CCNT1, HNRNPUL2, LETM2, IRAK4, KIN, ZNF100, CTHRC1, NAALADL1, LTO1, KIAA0930, HERC1, BTBD9, FOXK2, ZNF84, STARD3

Column: pcbi.1010761.s009.xlsx-Epi_GEMs-V1429
Genes (46): CTSO, YPEL2, REV3L, GAN, PATL1, SDR42E2, SLC12A6, ARHGEF7, NBN, IQCB1, NOMO1, RNGTT, KCTD21, HAVCR2, CAPN7, KLC1, RASSF3, WDR48, EHMT1, CWC22, FBXW8, OGG1, PGF, PPP2R2B, PRKAB2, KLHL9, TET2, DCTN4, ULK4, AMFR, ZNF585A, ISG15, CD38, ZNF600, ZDHHC17, ZSWIM4, CBLB, CENPV, APCDD1, TAB3, RB1, SPRR2D, DENND11, SH2B1, PAQR7, MMP23B

Column: pcbi.1010761.s009.xlsx-Epi_GEMs-V1430
Genes (44): VWF, TAGAP, EAF1, KDM2B, DENND2D, PTGR3, NPIPB15, ACTA1, IRAK2, DHX37, DXO, SLC25A53, LPCAT2, ZNF182, FGL2, CAMK2D, DOCK5, RIPK2, TMTC1, HERC4, SP2, GABPA, PIAS2, MAST4, PNP, PIP, LTB4R, THAP5, TOB2, UFL1, KCTD20, TLNRD1, SRGAP2B, TXNDC16, CHD1L, GBP5, RBM48, SPSB2, CA13, CLK2, DCAF16, H1-2, NPRL2, GAB1

Column: pcbi.1010761.s009.xlsx-Epi_GEMs-V1431
Genes (42): LY96, ZNF606, RAD54L2, PPP6R1, TBP, ZNF83, TYW1B, ZNF654, TAF1, CRTC2, ZNF33A, STX11, PGAP1, ZNF708, LIX1L, DUSP18, MLLT6, ATG9A, BCL9L, CPNE8, DNAJC13, SMIM8, NLRP1, PRKAA1, UTY, IRF2BP2, CLASP1, BOLA2B, WBP2NL, CDK17, RAB33B, SLC2A13, LTA4H, DENND5A, TMEM255B, TIMD4, CEP170, RAB8B, SESN1, SPHK2, SERPINB13, BBIP1

Column: pcbi.1010761.s009.xlsx-Epi_GEMs-V1432
Genes (46): R3HDM2, BAMBI, ETFDH, RUNX1, ATOSA, LUM, ARL8B, GPATCH1, NFKB1, RBBP5, FHIT, SLK, ZBED5, SLC5A3, ENG, RP2, SNX30, SP3, ADAMTS1, IPO8, ASPSCR1, JMJD6, SAMD8, NATD1, UQCC5, LRRC17, NPDC1, SEC24D, SLC25A44, INO80B, MID1IP1, SMPDL3A, AMIGO2, C2CD2L, MDFIC, ISG20, KAT6A, USP9X, TAPT1, OGFRL1, RXRA, ZNF518B, SP140L, PTGDS, KIAA0930, ZNG1B
